Paper: PMC8343004
Source: Rummagene, which extracts columns of genes from supplementary tables. Genes are given as human symbols even where the study used another organism, and not in the table's order.

Column: fcell-09-699212.nxml--Gene_name
Caption: PREB, FHIT, and EXOSC5. The regression coefficients of the six MRGs are shown in **Table 2**  Details of the six MRGs in the prognostic modelABCA3CTGFAMIGO2PREBFHITEXOSC5
Genes (6): ABCA3, AMIGO2, CCN2, EXOSC5, FHIT, PREB
